Paper: PMC11129731
Gene lists read by software from the paper's tables and supplementary files (Rummagene). Names were converted to human gene symbols, whatever the organism studied; row order is not kept.

Column: JCMM-28-e18317-s001.xlsx-Sheet1-Unnamed_0
Genes (10): AKT1, TNF, IL1B, CASP3, TP53, IL6, EGFR, PTGS2, MYC, VEGFA
